Paper: PMC7708793
Source: Rummagene, which extracts columns of genes from supplementary tables. Genes are given as human symbols even where the study used another organism, and not in the table's order.

Column: main.nxml--Gene_name
Caption: (51871 peptides) were identified in a combined library (Table. S2) with 1% global FDR. **Table. 1**  Examples of three up-regulated and three down-regulated proteins found by both iTRAQ LC-MS/MS and SWATH-MS in response to 4-wk (A2) atropine vs. FDM with expression ratio, P-valueRps7KRT3SLC4A7SNAP25SNCGHNRNPD
Genes (5): SLC4A7, KRT3, HNRNPD, SNCG, SNAP25

Column: mmc3.xlsx-Sheet1-Gene_name
Genes (983): PNP, SFXN1, SF1, FLOT2, STAT1, VAT1, CPT2, DSTN, PDLIM5, MAP1LC3A, NUDT21, CCT6A, PSMC5, RPLP2, RPE65, EPRS1, PSPC1, CNDP2, RUVBL1, PSMC6, PABPC3, PDE6D, DPYSL3, NPTN, ROR2, PADI2, GOT2, MSN, APRT, RHOD, PRKAR2A, PDIA4, VDAC2, EPB41, RPL14, MAPK3, PFDN5, TMOD2, MACROH2A1, OTUB1, RNPEP, GNPDA2, U2AF2, ARPC4, USP7, NRCAM, PREP, HNRNPDL, MSI2, NECAP1, PCMT1, C2CD2L, DNAJA2, PDIA6, INA, MAPK1, PITPNM1, DYNC1I2, THEM6, TOM1L2, PSMB3, EIF3A, ME2, SLC25A35, ATG3, NAP1L1, ARF3, SNRPA, PTBP2, USP5, HYI, PTBP1, DDX39B, PDHB, ATP4A, RPS15A, NME2, PGP, CYC1, UBA1, CASKIN1, GNAI3, PRDX4, PSMA3, NDUFA8, ABCA4, PITPNA, SYN1, MIA3, ACOT7, SEC23A, HDGFL3, SLC25A12, RPS8, DLG4, TOP2B, HNRNPD, CRYZ, SF3B1, HADHB, CMPK1, ATP2B2, PFDN2, GUCY2D, COL1A2, CYRIB, DNPEP, IMPG2, NEFL, SGTA, DNM1, TRIO, UQCRFS1, ABCC1, EPB41L3, LRP1, SACM1L, NTM, ACSF3, SNRPD2, DYNC1H1, ILK, ACO1, NT5C2, SMARCC2, GNAO1, NUMA1, TOLLIP, FH, AHSA1, DNM2, PSMB1, DEK, FASN, DNAJC8, RBM14, MTHFD1, DDAH1, GANAB, IDH3A, CPNE1, YWHAZ, PEA15, ACTR1A, L1CAM, BCAT1, MYBBP1A, PUF60, PDCD5, APPL1, PDE6B, LUC7L3, CUL4A, PRPF19, MDH1, PCBP1, PRDX5, IKBKE, SMARCA5, SPTAN1, IMPDH1, RCVRN, RPRD1B, PARP1, PIP4K2B, H3-3B, CADM1, CPSF6, GRIPAP1, SHMT1, IARS2, GNA11, SRP54, PYGL, YARS1, MYL6, EEF1A2, AKAP12, PSMD5, ARHGDIA, SH3BGRL3, NAPB, PDXP, ACTR2, ARF1, ANXA2, THBS1, MPDZ, ACTN4, SNCG, HNRNPH2, EEF1B2, MYO5A, TALDO1, HNRNPAB, IQGAP1, HSPB1, AP2A1, HSPA4, RAB6A, ANXA6, WARS1, AUH, ACTA2, IDH2, ELP3, TUFM, CPNE9, PHB2, NDUFA12, VPS45, PSMD1, IMPG1, IQSEC3, GBE1, MAP1A, ACTA1, PRPF31, NAPA, NOP58, SPTBN1, KPNB1, MPP4, LHPP, GPRIN1, NEGR1, FABP5, DLAT, GDI2, YWHAG, UQCRC2, RBM4B, HSPA8, FIS1, ALDH9A1, GEMIN4, CAB39, SLC1A2, NAXD, ELAVL1, PRPSAP2, C12orf57, PCYOX1, RUSF1, CRABP1, FBXO2, CTNNA1, NDUFS2, RPL10A, NFASC, PPA1, IPO7, KPNA5, SRGAP3, KHSRP, CIRBP, TPPP, TRIM2, HTRA2, HSPA12A, ACADVL, HRAS, RAB3GAP2, NDUFS1, FSCN1, ACAT1, AGPAT1, TARS1, RTRAF, ECHS1, SFXN3, PSMA1, NXN, SNRNP200, RALY, EFTUD2, SH3BGRL2, GPHN, TPR, VARS1, CDH2, ADPRS, TKFC, SNCA, CUL3, RAB6B, SEL1L, ATIC, FMOD, TUBB, RAB11A, MACF1, PARK7, RHOC, NDUFA5, PSMD11, ABHD10, GALM, TWF1, RPS28, SEC31A, H2BC18, CAMK2A, SORD, RRAGC, ADH5, OXSR1, UQCRC1, CRKL, HK1, CCT5, DNAJB2, SYNM, NAPG, GTF2I, GDPD1, P4HB, PGAM2, REEP6, HACD3, DDOST, FARSB, RIDA, PSMB4, PRPF8, WDR7, PDIA3, TCP1, ATP6V1F, SUB1, MDH2, GNB2, KPNA6, CD44, PSMA5, PLPBP, RAB7A, ATP2A2, TRAP1, RAB2B, MYH10, HNRNPU, CCT8, GNPDA1, PFN2, CHD5, HDAC2, SCAMP1, VTA1, BGN, ALDOC, RBMXL1, GNAI2, ACSL3, COX7A2, NRAS, RACK1, CSTF3, NDUFA9, AGL, GDI1, PGM3, PHGDH, FUS, SRSF7, ETFA, ARF6, CRYL1, RNF2, DHX9, NCAM1, RPL23, RPL35, ARCN1, RPN2, UQCR10, GSTM1, TBCD, CAPZB, ESD, PSMA6, GTPBP1, PCBP3, AP3M2, DLG1, PRDX3, RAP1A, KTN1, SNAP91, CRMP1, SLC2A1, CALU, IPO9, BASP1, KRAS, DBN1, ARL3, MAP3K5, GLUL, RAB5A, ATP5PB, QDPR, RAB1B, ACTG2, MECP2, FAU, YWHAB, ATP6V1D, CCT4, MACROH2A2, PHB1, CDC42, EEF1G, ARHGAP1, ACTR3, RPL37A, DDB1, ACTR1B, RGS9BP, ATP5F1A, VAMP2, SGIP1, DARS1, PACSIN1, SUPT5H, HPCA, MIF, KCTD12, ARL6, BPGM, CDC37, KYAT3, H2AC21, IMMT, HUWE1, RPS3A, KPNA4, ATP6V0A1, AMPH, PRKAR1A, USO1, CAPZA2, SMCHD1, SF3B3, AADAT, COL6A3, TOP1, GSTP1, HBB, HIBCH, ADD2, AP2A2, PICALM, CHMP4B, EIF1B, RPS18, PFKM, CENPV, RPL7A, PRAF2, MYH14, COXFA4, RDX, GLYR1, AK1, NDUFB10, RPN1, PCYOX1L, NUCB1, LDHB, SPR, ISOC1, IDI1, CROCC, SH3GL2, ALDH18A1, DGKE, EMC1, ABAT, RARS1, SLC6A9, PPP1R7, LRRC59, LAMTOR3, HNRNPA0, TUBA1B, SRSF3, SLC3A2, OGDH, TOMM22, STX3, UBTF, VCP, PROM1, LAMB2, FABP3, PDLIM3, MSI1, ANP32B, CNN3, SLC25A5, NPEPPS, ILF3, SLC1A3, SF3A3, SOD2, HSD17B10, VPS35, SAR1A, RAB2A, GFUS, DDX23, DPY30, PPP2R5D, DPP3, GCN1, HDGF, SEC22B, CCT3, VPS29, EEF2, NLGN2, NDUFA10, TMED4, PRELP, RAB18, KIF5B, LSM4, AP1G1, ME1, CNTN1, XPO1, TAGLN3, EPB41L2, ADD1, MYEF2, GORASP2, CALB2, AP3D1, COPG1, FARSA, PGK1, RUVBL2, LANCL2, SV2A, NDUFS3, H1-1, TUBB4B, EIF4A1, THOC2, ILF2, ALDH7A1, APEX1, XPNPEP1, RAD23B, SNTB1, SYT1, MTCH2, GNAZ, PSMD13, HDHD2, EIF4H, GSTM3, DHX15, CA14, DCLK1, SKP1, SLC12A5, NAP1L4, ALAD, TSLIG3B, ERP29, OGN, MYO18A, ISOC2, SCFD1, LARS1, ATOX1, RMDN3, TLN2, ACADSB, GNGT1, GLO1, POFUT1, G6PD, AKR1A1, RPL24, PPP1CC, HSPA9, MYH9, EIF6, LGALSL, COPA, NOP56, NUP155, RPL22, COL12A1, ATP1B2, STIP1, PRDX1, XPO7, PSMC3, RPRD1A, AKR7L, SLC25A13, ACO2, AIPL1, SRRM1, HNRNPA2B1, PDE6A, GSR, SLC25A11, HINT2, GNAQ, GNB4, SLC25A4, KHDRBS1, DPYSL5, TLN1, GRPEL1, TUBA3E, TSN, PTPA, FBF1, ALDH1L1, PRKAR2B, HNRNPH3, ACTC1, PGD, RHOA, ARL6IP5, GUCY1B1, RPSA, MTA3, H1-10, FYCO1, KIF1A, COPS8, IDH1, S100B, CTBP2, ERP44, PGM1, FUBP1, PCP2, SCRN3, HNRNPM, CYGB, PFKP, GABBR1, CCAR1, BZW2, PSMC1, RS1, SPTB, LONP1, TAGLN2, HSPA4L, DDX17, CCAR2, SLC25A22, SCN2A, DDX6, H2AZ2, ANXA5, CCT2, DNM3, TIMM44, ATP6V1B2, USP39, CTNNA2, PREB, CYB5R3, SRSF11, GUCA1B, PSME1, RBP3, COL6A2, RPL31, GRK7, DLG2, NCKAP1, PFN1, PRXL2A, TMED10, NECTIN1, IGLON5, RPS27A, SMU1, RLBP1, ATP6V1A, DIP2C, NQO1, MTA1, SYNCRIP, COPB2, PDK1, PSME3, PSIP1, OAT, RAB14, ATP6V1H, RAC1, SEPHS1, FBL, NCEH1, MPI, H1-2, TUBB2B, SCLY, IMPDH2, RAB11B, GLS, NAXE, CDS2, PRKCA, ATP6V0D1, ABCD3, RDH12, DPYSL2, HDAC1, FLNA, CTSD, ENO2, TARDBP, ATL3, ALDH2, PKM, ROM1, NAA15, SUGP2, GSS, ALYREF, PYGB, AP2M1, MT-CO2, AARS1, CPNE5, CALM1, RPS9, RAB3A, SARM1, SLC27A2, ACAT2, AKR1B1, PSMA7, APIP, ACTBL2, HNRNPR, PPIB, ASRGL1, AHCY, HDLBP, AIMP1, GLRX, PGAM1, SYNJ1, CAND1, HADHA, RAP1GDS1, CA2, SAE1, EWSR1, NIT1, HNRNPF, RPS10-NUDT3, DDAH2, ACLY, PPP2CB, PPM1F, TKT, ATP5F1B, NUDCD3, CIAPIN1, SUCLG1, TNR, NNT, HYOU1, PPID, DES, METTL16, UBA52, RUFY3, SNAP25, UBAC2, PRDX2, CTBP1, DDX5, CAPZA1, RTCB, GOT1, H1-0, PDXK, NDUFV1, BANF1, LMAN1, ATP1B1, ATP6V1C1, DCTN2, RELCH, NIF3L1, NDUFV2, MAOA, C2CD2, CALR, ANP32E, ACTN1, SNCB, BAZ1B, PANK4, NCCRP1, HDHD3, COL5A2, BSG, EHD1, PPP2CA, SDSL, RPL4, EZR, LSM5, CAMK2B, COCH, TUBA4A, TOMM70, VAT1L, BTF3, IGF2BP2, SNRPD3, AP2S1, CALB1, LGALS1, PRDX6, TUBB4A, PLEKHA7, MYO6, TPI1, KIF5C, BAG5, MPP2, BIN1, USP4, PSMD6, SAR1B, FN3KRP, SRSF12, ATP5PD, ACTG1, PSMD12, EIF3F, AP1M1, PDE6C, EPN3, MYL12A, ABCF1, ADD3, OLA1, MAT2B, NAPRT, GPI, CAPN2, ECI1, HK2, RALA, CKB, VCL, AAK1, CMAS, CFL2, MAP1B, CFL1, NUCLEOLIN, GNAI1, NHLRC2, PRKD1, AKAP9, UBB, LANCL1, LMNB1, FKBP4, CRK, CRYM, STOML2, ASL, GYG1, RBBP9, NSFL1C, ATP12A, UGGT1, IDH3B, RO60, SMC3, EIF4A3, PPP1CA, SCRN2, PDC, FKBP8, CLTC, SPTBN2, CADM2, EPB41L1, SNRPD1, MRI1, DNM1L, H2AC19, GRK1, LMNA, ABHD14B, DPYSL4, CANX, PRMT1, RAB3C, SRSF10, SERPINH1, AP3B2, ARRB1, BLMH, OPA1, RAB10, KRT1, STX1B, HPRT1, DPM1, UBA2, APMAP, IAH1, CTNNB1, MAP4, RPS4X, SLC27A1, AIFM1, ZPR1, DMXL2, COPB1, PON2, SSB, FAM169A, IGSF8, EPS15L1, CKAP4, TRAPPC4, H4C16, STXBP1, PLEC, IDH3G, RPL13, CDIPT, SELENBP1, ATP2B1, ACTB, SLC25A3, ALDH6A1, SWAP70, CS, MTA2, H2BC21, EIF1, COPS5, FAM120A, PUDP, EEF1D, PPP1CB, THOC6, ACYP1, AP1B1, PURB, HKDC1, RCC1, ANK2, PFKL, UGP2, PSMD2, PRKACB, GUK1, AGPAT3, KPNA1, RBM4, DDX46, CALM2, KDSR, SUCLA2, DKC1, PRKCSH, RBP1
